Paper: PMC11166140
Gene lists read by software from the paper's tables and supplementary files (Rummagene). Names were converted to human gene symbols, whatever the organism studied; row order is not kept.

Column: pr4c00093_si_002.xlsx-Table_S3-Unnamed_2
Genes (379): DNAJC7 HBD SPRR2B F2 GDI2 HSP90AB1 WDR1 CA1 ITIH2 TMPRSS11D LPO ITIH4 GAPDH PRDX1 ORM2 ELANE HBB RAN ITGAM LCP1 RPL7A PGD ALB TWF2 IVL S100P PGLS GC NYAP2 RAB7A MYH9 ARHGDIA SERPINC1 ALDOA FCGBP VCP H1-2 MSN BASP1 SELENBP1 ARG1 KPNB1 SERPINB1 CBX3 SOD2 TMSB4X UBA1 C8B HRG PSMB5 APOA1 PTMA HTN1 CYRIB RNASE2 CLC CST1 ORM1 H3C1 PIGR CP KRT17 NPC2 SPINK7 FGB LCN2 SOD1 IGLL1 NIT2 SFN SRL MDH2 NTRK3 TGM3 G6PD HSPB1 P4HB DCLRE1C SERPINB3 APOL1 A1BG CEACAM8 PDIA6 LTA4H EEF1B2 C9 ATP5F1A OLFM4 DBI EEF2 APOB C3 TAGLN2 S100A11 SPRR1B CHI3L2 SON PLIN3 PRH1 ERO1A SLC4A1 S100A6 KRT9 TLN1 TAF1C CHIT1 EPX PRDX2 CTSD AHNAK S100A7 CEACAM5 TF EFHD2 CD14 KRT4 HP1BP3 DMBT1 PKM UGP2 AMY1A RBP4 PPIB KLK13 MNDA WFDC2 ACTN4 MMP8 CST3 FGA MUC5AC MMP9 CALR NAMPT FCGR3B S100A8 SLURP1 HBA1 PGLYRP1 ENO1 DSG1 KLK14 CAPZA1 CPPED1 VCL SERPINA1 A2ML1 PRR27 H3C15 MGP CELSR1 IL1RN C8A BPIFB1 PEBP1 NHERF1 THBS1 C6 CALCOCO1 YWHAZ GSN ALDOC CAP1 CST2 KNG1 TYMP PRDX5 FABP5 SPRR2F ACTN1 PGK1 BPIFA1 CST5 PROM1 CAPN1 PGM1 C7 A2M TTR MMP1 BPIFA2 KRT5 SERPINB5 SPINK5 KRT1 ABRACL CD5L PDXK ALDH9A1 BPI SLPI YWHAE DSG3 HSPA5 SPRR3 MPO CAPG SBSN POSTN SPRR1A DMKN GOLM1 RETN PDIA3 LGALS3BP MDH1 ZG16B FSIP2 PSME1 ALDH3A1 TCN1 RNASE3 KRT13 S100A12 STRN3 H1-4 FLNA SPTB LGALS3 CTSZ FERMT3 SH3BGRL3 ANXA2 DNAJC21 LGALS1 PYGL LDHB STOM CNN2 PLG S100A9 HSP90AA1 CSTB CA2 ARPC5 IQGAP1 AFM AMBP C6orf58 PSMB2 SMR3B EFEMP1 HEBP2 HNRNPA2B1 GALNT13 MUC5B VTN CRNN S100A2 VIM BLVRB APEX1 LUM CFB NONO GRN AZU1 CYBB CFH ACTR3 MUC7 KRT10 APOD MIF ANXA3 AZGP1 LSP1 ITIH3 PIWIL2 HPX TPI1 FURIN COL1A1 TBCA APOH CSTA GPI APOA2 KRT16 NRAP DSC2 NEURL4 CLIC1 PIP H1-3 PLBD1 H4C1 PRKCSH SPOCD1 CAMP KLK10 H1-5 CST4 C4BPA GPRC5B BOP1 TXN GLIPR2 PAFAH1B2 FLG CORO1A LDHA CLU CALML3 FGG AHSG HP LXN ANXA1 ARHGDIB ACTG1 PRTN3 LYPD3 TKT H1-0 GSTP1 KLK1 USP10 CTSL VSIG10L SH3BGRL MARCKS LYZ HK3 TIMP1 LTF CTSG PSMA1 QSOX1 PPIA ZYX PRSS8 CHI3L1 AGT PON1 TFF3 APOA4 CAST FN1 B2M PNP HSPD1 GNAI2 RPLP1 FOLR3 GOT1 CFI ITIH1 PFN1 TRAPPC6B SDCBP MUC1 RPS28 AKR1A1 ADIRF CRISP3 PSAP SPTA1 TALDO1 LCN1 PLS3 SPRR2D CAT ACTR2 PEG3 CA6 PRDX6 HNRNPL KRTAP10-12 BPIFB2 CFL1 DNAH8 GMFG MYL6 TXNDC17 YWHAB STATH LRG1 APOE
